Paper: PMC10354416
Source: Rummagene, which extracts columns of genes from supplementary tables. Genes are given as human symbols even where the study used another organism, and not in the table's order.

Column: CAC2-43-765-s001.docx-0-Gene
Caption: produce lentivirus particles. The details of primers used can be found in Supplementary Table **S1**  Supporting Information  Click here for additional data file
Genes (14): BRCA2, BIRC5, GAPDH, TFRC, SLC31A2, CNTN1, CD44, ITGB1, CACNA2D1, GSS, FLOT1, BRCA1, CD274, SLC1A5
